Paper: PMC5155318
Gene lists read by software from the paper's tables and supplementary files (Rummagene). Names were converted to human gene symbols, whatever the organism studied; row order is not kept.

Column: mtna2016100x1.xlsx-Sheet1-Unnamed_17
Caption: Click here for additional data file
Genes (37): MAP3K1, AGMAT, UBAC1, PAX5, TRAK1, SPEN, AR, ZCCHC2, TPSD1, OR4Q3, FAM47A, HLA-A, ZNF577, TNFRSF10C, NCR3LG1, PRPF40B, DENND1A, SSR2, FSCN2, IDS, DHX57, RDH12, TOX, NUP210L, REST, ATXN1, SH3TC2, NAALADL2, CNKSR1, UBR4, MAGI2, PRR23B, INTS13, ACACA, JHY, MNS1, RS1

Column: mtna2016100x2.docx-1-Table_S3_Summary_of_off-targets_analysis_1
Caption: Click here for additional data file
Genes (8): RDH12, OR4Q3, ZCCHC2, TNFRSF10C, MAP3K1, RS1, ATXN1, FAM47A
